Gene lists read by software from the paper's tables and supplementary files (Rummagene). Names were converted to human gene symbols, whatever the organism studied; row order is not kept.

Genes (5): AQP1 DAP HR NDUFB6 SGSM3
Column: v1.xml-Table_2-Variable

Paper: PMC13804252
